Paper: PMC4678820
Source: Rummagene, which extracts columns of genes from supplementary tables. Genes are given as human symbols even where the study used another organism, and not in the table's order.

Column: gkv1166.nxml--Tyrosine_kinase
Caption: DDR proteins are also targets of non-receptor tyrosine kinases (NRTKS), such as Abl-1, ACK1 (TNK**2**)  Tyrosine kinases in the DDR network: Alteration frequencies in various cancersABL1ACK1 or TNK2EGFRIGF1REPHA5FYNWEE1
Genes (6): EGFR, WEE1, ABL1, IGF1R, FYN, EPHA5
